Paper: PMC3207998
Gene lists read by software from the paper's tables and supplementary files (Rummagene). Names were converted to human gene symbols, whatever the organism studied; row order is not kept.

Column: 1471-2164-12-504-S2.XLS-TABLE_s2-Gene
Caption: disease traits shown to have P-values meeting a threshold of < 1.0 × 10-5 [**2**]  Additional file 2CNM SNPs in LD with GWAS SNPs. CNM SNPs in LD with variants association with disease traits. All CNM SNP minor allele frequencies (MAF) reported are for the CEU pilot panel of the 1000 Genomes Project, except where indicted. * indicates MAF in low coverage 1000genomes CEU panel. Abbreviations: GWAS SNP = SNP reported in GWAS, Proxy = CNM SNP in LD with GWAS SNP, SNP coord = genomic coordinate of CNM SNP, PMID = PubMed accession, PS = miRanda Pairing Score, ES = miRanda energy score, S-T = seed type  Click here for file
Genes (69): ABI2, ACADS, ACD, ACE, CCR1, CDK6, COL4A4, CRACR2A, CREB3L1, CYP20A1, DRD2, ECE2, EPM2AIP1, ERAP1, FAIM2, FN3KRP, GFOD2, GHSR, HLA-DQA1, HLA-DQB1, HMGCR, HSD3B7, HTR4, ICAM1, IFNK, IKZF3, IL13, IL27, KCTD15, KLK3, KY, LIME1, LPL, LRP4, MACO1, MED24, MMAB, MRAS, MTMR3, NCAPH2, NUMB, PDXDC1, PI16, PKDCC, PKLR, PSCA, PSMD3, RAB11B, RFT1, RNF114, RORA, SCN5A, SETD6, SLC22A3, SLC26A2, SLC34A1, SLC39A13, STX17, SYS1, TFAP2B, TRAF1, TRIM59, TRIM66, TSFM, UBE3B, USP31, ZC3H4, ZNF155, ZPR1

Column: 1471-2164-12-504-S1.XLS-Supplmental_Table_1-Gene
Caption: with disease traits and related phenotypes. To do so, we retrieved a dataset of 48**1**  Additional file 1SNPs identified to abrogate MRESSs in LD with GWAS SNPs. All MRESS SNP minor allele frequencies (MAF) reported are for the CEU pilot panel of the 1000 Genomes Project, except where indicted. *indicates MAF in low coverage 1000genomes CEU panel. Abbreviations: GWAS SNP = SNP reported in GWAS, Proxy = MRESS SNP in LD with GWAS SNP, SNP coord = genomic coordinate of MRESS SNP, PhastCon = conservation score, PID = PubMed accession, SVR = miRSVR score, S-T = seed type  Click here for file
Genes (11): ETS1, FUT2, HCN1, HOXB2, HOXC13, IL13, LPL, NOTCH2, SLC12A2, SYS1, ZC2HC1C

Column: 1471-2164-12-504.nxml--Gene
Caption: selected all SNPs falling 2 standard deviations (SDs) or more from the mean (Table **3**)  MRESS and CNM SNPs showing highest levels of population sub-divisionENAMEPN2MYEF2TNFRSF13CNOL3RGMACOPS7BGFOD2SLC23A2CDAN1GPBAR1STARD9TSPAN14
Genes (5): BCL2L15, CDAN1, EMCN, PALLD, TCERG1

Column: 1471-2164-12-504.nxml--Gene_1
Genes (13): CDAN1, COPS7B, ENAM, EPN2, GFOD2, GPBAR1, MYEF2, NOL3, RGMA, SLC23A2, STARD9, TNFRSF13C, TSPAN14
